Paper: PMC8684324
Gene lists read by software from the paper's tables and supplementary files (Rummagene). Names were converted to human gene symbols, whatever the organism studied; row order is not kept.

Column: peerj-09-12605-s002.docx-0-gene
Caption: based on the DEGs between ANXA9 high and ANXA9 low expression groups (Fig. 9A, **Table S1**)  The DEGs between the ANXA9 high and ANXA9 low expression group  Click here for additional data file
Genes (179): ACOT8, ACSF2, ADGRG1, AGFG2, AIG1, ALDH3B2, ARHGEF19, ASPSCR1, BLCAP, C2orf68, CAMK2N1, CAPS, CCDC24, CD55, CDK10, CGN, CHKA, CHMP4B, CIB2, CITED4, CLDN9, CLIC3, CNOT6L, COL9A3, COMMD7, COMT, CPNE1, CRYBG2, CST6, CTSH, CXXC5, CYP2W1, CYP4F3, CYSRT1, DAPL1, DCDC2, DDX27, DEFB1, DGAT2, DLX3, DNAJB2, DNMT3B, DNTTIP1, DYNLRB1, EDEM2, EEF1A1, EEF2, EIF6, ENPP5, EPB41L1, EPHX3, EPS8L2, ERGIC3, ESPN, F10, FAM222B, FAS, FBXO2, FGFR3, FOXO1, GABRA3, GAL3ST1, GGT7, GID8, GLB1L, GPRIN3, GRHL3, GTF2IRD1, H1-0, H2AJ, IFT52, IL20RB, ILDR1, IRF2BP2, JAK2, KIF12, KIF3B, KLC4, KLK6, LGALS7B, LHFPL2, LMTK3, LPIN3, LRRC75B, LSM14B, LZTS3, MAB21L4, MCUB, MCUR1, MINDY1, MMP24OS, MOSPD3, MTG2, MUC20, NCCRP1, NECTIN4, NEURL3, NFS1, NKD1, NOL4L, NUDT14, OXCT1, PABPC1L, PALM3, PAQR7, PCIF1, PDE4B, PEDS1, PIGM, PLAAT3, PLEKHB1, PLEKHG6, POFUT1, POR, PPDPF, PPL, PPP1R3D, PRAP1, PROC, PROSER2, PRSS22, PTGER4, PXMP4, QPRT, RAB17, RAE1, RASSF10, RBBP8NL, RGL2, RGN, RHOD, RNF5, ROMO1, RPL39L, RTF2, RTKN, SCAND1, SDF2, SEC14L4, SEPTIN11, SERPINA4, SFTA2, SGCB, SGK2, SHROOM1, SLC16A13, SLC25A35, SLC35H1, SMIM29, SMUG1, SNX21, SPAG4, SPATA2, STIM2, SYS1, TACSTD2, TDRKH, TM7SF2, TMEM184A, TMEM185B, TMEM79, TMEM9, TMT1B, TNFRSF19, TNNC1, TNNC2, TOM1, TOX, TPPP3, TTC39A, UPK3A, USP21, VGLL1, VSIG10L, VTCN1, VWA1, YWHAB, ZKSCAN1, ZSWIM1
